Gene lists read by software from the paper's tables and supplementary files (Rummagene). Names were converted to human gene symbols, whatever the organism studied; row order is not kept.

Genes (40): AREG, BTC, CREB1, CREB3, CREB3L1, CREB3L3, CREB3L4, CREB5, E2F1, E2F2, E2F3, E2F4, E2F5, E2F6, E2F7, E2F8, EGF, ELK1, ELK3, ELK4, EREG, FOS, HBEGF, JUN, MEF2A, MEF2B, MEF2C, MEF2D, NRG1, NRG2, NRG3, NRG4, STAT1, STAT2, STAT3, STAT4, STAT5A, STAT5B, STAT6, TGFA
Column: 1752-0509-6-124-S1.xlsx-ErbB_pathway-Gene
Caption: data. As with the input data, we used a gene list that consisted of **1**  Additional file 1The input gene list of the ErbB pathway and GBM analysis. Two input gene lists were used for this study. One contains the ligands and transcription factors from the ErbB pathway, and the other contains the mutated genes in GBM with the frequencies as the weights. (http://www.microsoft.com/download/en/details.aspx?id=10)  Click here for file

Genes (146): A2M, ABCA13, ABCC4, ADAM15, ADAMTS20, ADAMTSL3, ADGRB3, AGAP2, ALDH1A3, ANK1, ANK2, ANXA8, AOC3, ATM, BCAR1, BCAS3, BCL11A, BCR, BRCA2, CAMTA1, CAST, CDKN2A, CHAT, CHEK1, CHEK2, CHL1, CHRNA3, CLOCK, COL1A1, COL1A2, COL3A1, COL6A2, CSF3R, CYP27B1, DCN, DDR1, DDR2, DES, DOCK1, DOCK8, DSG2, DSP, DST, EGFR, EP300, EP400, EPHA3, EPHA7, EPHA8, EPHB4, ERBB2, EYA1, FBXL18, FBXW7, FGFR1, FGFR3, FGFR4, FKBP9, FLI1, FLT1, FN1, FURIN, GATA6, GNAS, GRM1, GSTM5, GYPA, HIPK2, HLA-E, HSP90AA1, HSPA8, IFITM3, ING4, ITGB2, ITGB3, ITPR3, KALRN, KAT6B, KIT, KLF6, KMT2C, LAMP1, LDHA, LEMD3, LGALS3BP, LTF, LUM, MADD, MAPK9, MARK1, MARK4, MBD6, MET, MLH1, MSH2, MSH6, MSI1, MTOR, NF1, NMBR, NOS3, NRAP, NTRK3, PALM2AKAP2, PAPPA2, PDGFRA, PDGFRB, PI15, PIK3C2A, PIK3C2G, PIK3CA, PIK3CG, PIK3R1, PRAME, PRKCZ, PRKDC, PSMD13, PTCH1, PTEN, RADIL, RB1, RCSD1, RELN, RHPN2, ROR2, ROS1, SEMA3B, SHH, SIK2, SOX11, SYNE1, TAF1, TCF12, TEK, TERT, THBS1, TNC, TNFRSF10A, TNK2, TP53, TRRAP, TSC2, UPF2, ZNF384, ZNF431, ZNF708
Column: 1752-0509-6-124-S1.xlsx-GBM_anallysis-Gene

Genes (30): BAG1, CABIN1, CDC25A, CEBPB, CREBBP, E2F1, E2F4, EGFR, EP300, ERBB2, ERBB3, ERBB4, FOXO4, HCFC1, ID2, JUN, MEF2D, MYBL2, RB1, RBL2, RING1, RYBP, SP1, SRF, STAT1, TCF3, TFDP1, TFDP2, USP7, YWHAQ
Column: 1752-0509-6-124-S5.xlsx-NRG2_weighted_2_0-symbol
Caption: 1.0. The results of the analysis are shown in table format in Additional file **5**  Additional file 5The NetHiKe results of the weighted NRG2. The sheet named “NRG2_weighted_2.0” is the NetHiKe result of the input with the NRG2 weight set to 2.0, and “NRG2_weighted_20.0” is the result with the NRG2 weight set to 20.0. The genes with p-values less than 0.05 are listed. (http://www.microsoft.com/download/en/details.aspx?id=10)  Click here for file

Genes (38): BAG1, BNIP2, BRCA1, CABIN1, CDC25A, CEBPB, CREBBP, CSK, E2F1, E2F4, EGFR, EP300, ERBB2, ERBB3, ERBB4, FOXO4, HCFC1, ID2, ITCH, JAK2, JUN, MAPKAPK2, MEF2D, MYBL2, PIK3R2, PIK3R3, RB1, RING1, RYBP, SP1, SRF, STAT5B, TCF3, TFDP1, TFDP2, USP7, YAP1, YWHAQ
Column: 1752-0509-6-124-S5.xlsx-NRG2_weighted_20_0-symbol

Genes (16): BCAR1, CD36, DAP3, DHFR, ITGB3, MAP2, NR2F1, PIK3CB, PTK2, PTPN1, PXN, RPS27L, RUNX2, SP3, TXN, VAV3
Column: 1752-0509-6-124-S7.xlsx-NetHiKe_and_Hubba_results-NetHike; 1752-0509-6-124.nxml--Gene_symbol
Caption: as in the ERBB comparison case (see the “Methods” for the details). Additional file **7**  Additional file 7The comparison of the GBM analysis results between NetHiKe and Hubba. The sheet named “NetHiKe and Hubba results” contains the top 16 genes that were p<0.01 in the NetHiKe analysis and the same number of top-ranked genes from the various Hubba methods. There are no overlapping genes between the NetHiKe results and the Hubba results. However, there are several overlapping genes among the various Hubba methods. The second sheet, named “GBM_expression_1.2_ov40p,” contains the downloaded data from the TCA website to clarify the differentially expressed genes in the GBM analysis. (http://www.microsoft.com/download/en/details.aspx?id=10)  Click here for file

Genes (14): CTNNB1, EEF1A1, EGFR, EP300, FYN, HSP90AA1, HSPA8, PIK3R1, POLR2E, PRKDC, SHC1, SRC, TP53, YWHAG
Column: 1752-0509-6-124-S7.xlsx-NetHiKe_and_Hubba_results-Hubba_Degree

Genes (14): APC, CDC42, EEF1A1, EP300, HSP90AA1, PIK3R1, RAC1, SHC1, SRC, TP53, UBQLN4, VIM, YWHAB, YWHAG
Column: 1752-0509-6-124-S7.xlsx-NetHiKe_and_Hubba_results-Hubba_BottleNeck

Genes (14): ACTB, EGFR, HNRNPA2B1, HNRNPC, HSP90AA1, HSPA8, PCBP2, POLR2E, PRKDC, RUVBL2, SRC, TUBA4A, TUBB, YWHAZ
Column: 1752-0509-6-124-S7.xlsx-NetHiKe_and_Hubba_results-Hubba_EPC

Genes (14): ACTB, EGFR, EP300, HNRNPC, HSP90AA1, HSPA8, PIK3R1, POLR2E, PRKDC, RUVBL2, SHC1, SRC, TP53, YWHAG
Column: 1752-0509-6-124-S7.xlsx-NetHiKe_and_Hubba_results-Hubba_MNC

Genes (16): COPB1, CSE1L, DDX47, DNAJA1, EPOR, FRS2, GCN1, HNRNPH1, KANSL1, LIMS1, PRPF6, PSMD13, PTBP1, RBM10, SRSF1, SRSF2
Column: 1752-0509-6-124-S7.xlsx-NetHiKe_and_Hubba_results-Hubba_DMNC

Genes (14): CTNNB1, EGFR, EP300, FYN, HSP90AA1, HSPA8, ITGB1, PRKDC, RAC1, SHC1, SRC, TP53, UBQLN4, YWHAG
Column: 1752-0509-6-124-S7.xlsx-NetHiKe_and_Hubba_results-Hubba_Betweenness

Genes (9): EGFR, EP300, HSP90AA1, HSPA8, PRKDC, SHC1, SRC, TP53, YWHAG
Column: 1752-0509-6-124.nxml--Gene
Caption: Table **3**  The summary of the Hubba results for GBM dataEGFREP300HSP90AA1HSPA8PRKDCSHC1SRCTP53YWHAG

Paper: PMC3740779
